Source: Rummagene, which extracts columns of genes from supplementary tables. Genes are given as human symbols even where the study used another organism, and not in the table's order.

Genes (16): RUNX2 BGLAP ITGA2B ITGB3BP ITGA3 ITGB8 ITGAV ITGA9 COL1A1 FASTK ALPL ITGA2 SPP1 ITGB4 ITGA4 ACTB
Column: 10020_2024_822_MOESM1_ESM.docx-1-Gene

Paper: PMC11067224
